Source: Rummagene, which extracts columns of genes from supplementary tables. Genes are given as human symbols even where the study used another organism, and not in the table's order.

Genes (35): ZFP62, H2AZ1, RRM2, MAD2L1, NPB, TUBB, MCM10, MYBL2, KIAA0408, PCLAF, HMGN2, TPX2, CENPK, H4C3, DUT, MCM7, HMGB1, C1orf54, KNTC1, PCNA, MKI67, DIAPH3, PSMC3IP, FEN1, TUBA1B, OOEP, CDK1, ARHGAP24, ZNF391, RACGAP1, BMP5, HMGB2, TYMS, TK1, ATAD2
Column: DataSheet_1.pdf-2-ANKRD33B
Caption: sequencer and 42,714 cells were retained for downstream analysis after quality control filtering ( **Supplementary Table 1**)  Click here for additional data file

Genes (40): ACVRL1, CDK6, SRPK2, SMAD9, PBX1, AQP1, SEMA6D, MFGE8, ITGA6, MFAP3L, BCAT1, NFIB, HNRNPA1, RASA1, NRCAM, LRIG1, SMARCC1, VGLL4, CSRP2, ENTPD1, ART3, MYB, CD44, INA, MGP, BCL2, FRMD4A, EFHD1, SERPINE2, NREP, MICAL2, PRLR, FABP7, ADGRG6, ABCC9, STARD13, VCAN, LDLRAD4, AZGP1, TPCN2
Column: DataSheet_1.pdf-2-IFIT2
Caption: sequencer and 42,714 cells were retained for downstream analysis after quality control filtering ( **Supplementary Table 1**)  Click here for additional data file

Genes (38): KLF5, VMP1, RAB3IP, TMEM154, ITPKC, EEF1A1, TM4SF1, WWTR1, SLC35E4, LMNA, KRT8, KRT17, CLDN4, FAM81A, KBTBD8, CLIP1, EDN1, PMAIP1, KDM6B, TOX2, FAM124A, ZNF750, EGR3, SAT1, SHC4, EMP1, INHBA, SERPINB5, DSP, GPRC5A, EZR, YWHAZ, PLAUR, IRF2BP2, NR4A3, KLF6, NR4A1, NOMO3
Column: DataSheet_1.pdf-2-VPREB3
Caption: sequencer and 42,714 cells were retained for downstream analysis after quality control filtering ( **Supplementary Table 1**)  Click here for additional data file

Genes (32): EZR, LMNA, ATF3, ZFP36, CLDN4, NCOA7, FOS, TIPARP, JUNB, CLDN3, JUN, NFKBIA, EGR3, EFNA1, PTX3, KRT17, ZFP36L1, TMSB10, TNFAIP3, FOSB, SAT1, BTG2, SLC10A4, MAFF, NR4A2, BHLHE40, PPP1R15A, CRYAB, NR4A1, NFKBIZ, FTH1, KLF6
Column: DataSheet_1.pdf-2-Unnamed_0
Caption: sequencer and 42,714 cells were retained for downstream analysis after quality control filtering ( **Supplementary Table 1**)  Click here for additional data file

Genes (41): SERPINB5, ARID5B, HJURP, COL4A2, EGR3, TMPO, COL4A1, MCM3, TACSTD2, KLF6, CLSPN, HELLS, CSNK1A1, GADD45A, RGS5, CALD1, DEK, STMN1, RANBP1, EDN1, RTN4, LDLR, NUSAP1, ESCO2, TACC3, TPM4, TM4SF1, NEDD4L, KIF23, RCAN1, RAP2B, ERRFI1, FOXM1, TES, FN1, THBS1, CKS1B, TRIB1, EZR, CDCA8, BTN3A3
Column: DataSheet_1.pdf-3-STAT4
Caption: sequencer and 42,714 cells were retained for downstream analysis after quality control filtering ( **Supplementary Table 1**)  Click here for additional data file

Genes (36): PRAG1, VIT, FAT1, ITGB3, NHLH2, HNRNPA3, CYP2S1, NAP1L4, CAPS, ABCB10, SPARC, ARTN, AKNAD1, NCDN, LDHB, ABCA13, SYT11, LPAR3, SCRG1, TM4SF18, LPL, SLC35F3, BARX2, CLEC14A, ZBED6, MICAL3, CCDC180, FLRT2, CRABP1, SPPL3, APBA1, ZKSCAN1, STK39, ECM1, CCL28, VIM
Column: DataSheet_1.pdf-3-COL27A1
Caption: sequencer and 42,714 cells were retained for downstream analysis after quality control filtering ( **Supplementary Table 1**)  Click here for additional data file

Genes (41): ARPC3, TGIF1, ACTA2, SPAG9, DALRD3, TGFB1I1, MYL6, NCOA7, LGALS1, SERF2, PDE4B, TPM4, MSRB3, PGK1, IL27RA, GADD45A, ACTG1, MYH11, CTSZ, ENO1, KLF3, GAPDH, NDUFA13, NME2, MGST1, TAGLN, ZFP36L1, MYL9, ZFAND5, CLDN3, FOSL1, TPM2, JUND, MAP3K8, TPM1, MGST3, VCL, SAA1, RAB11FIP1, C5orf46, KRT16
Column: DataSheet_1.pdf-3-RAP2B
Caption: sequencer and 42,714 cells were retained for downstream analysis after quality control filtering ( **Supplementary Table 1**)  Click here for additional data file

Genes (17): PMEPA1, MIA, IER3, RASGEF1B, KRT6B, KRT8, KLF4, CSRNP1, ETS2, KLF10, NAMPT, CCNL1, TPM1, ANXA3, TNF, MAP3K8, ELF3
Column: DataSheet_1.pdf-3-MSLN
Caption: sequencer and 42,714 cells were retained for downstream analysis after quality control filtering ( **Supplementary Table 1**)  Click here for additional data file

Genes (16): ZFP36L1, GADD45B, NFKBIA, HES1, DDIT4, NR4A1, IER3, BTG2, ADPRH, PPP1R15A, RASD1, EGR1, IER2, DUSP1, SLC30A4, FOSB
Column: DataSheet_1.pdf-3-ZFP36
Caption: sequencer and 42,714 cells were retained for downstream analysis after quality control filtering ( **Supplementary Table 1**)  Click here for additional data file

Genes (23): COL9A3, COL9A1, A2M, IRS2, PLCB4, SRSF5, SERPINE2, KLF5, MYLK, CNN3, DDX5, ADAMTS1, DUSP6, NTRK3, NCOA7, PLAT, COL9A2, KRT17, ACTG2, NR4A1, AMOTL2, MYC, ETS1
Column: DataSheet_1.pdf-4-GLIPR1
Caption: sequencer and 42,714 cells were retained for downstream analysis after quality control filtering ( **Supplementary Table 1**)  Click here for additional data file

Genes (21): CFAP69, PDE1C, ATP13A5, IL15RA, ETV7, STK32A, EPB41L4A, RASA4, DPY19L1, STK33, SVEP1, MGAM, CAMK2A, ZPBP, OPLAH, SYTL2, IGFBPL1, VAV2, ME3, RIMS1, AGAP9
Column: DataSheet_1.pdf-4-NUP210
Caption: sequencer and 42,714 cells were retained for downstream analysis after quality control filtering ( **Supplementary Table 1**)  Click here for additional data file

Genes (26): KRT7, MYL12B, UQCR11, PIGT, TNFRSF14, SNRNP40, FIBP, MRPL36, ABCC5, FOLR1, PRDX5, PLEKHJ1, EBP, TSTD1, AAMDC, BLVRB, MYLK, ETFB, GUK1, ANXA3, PPP1R14A, CNN1, LAPTM5, PKM, CD151, ATP5MC3
Column: DataSheet_1.pdf-4-JOSD2
Caption: sequencer and 42,714 cells were retained for downstream analysis after quality control filtering ( **Supplementary Table 1**)  Click here for additional data file

Genes (39): PHC2, RAPGEF4, ATG7, RERE, TTC39A, EXOC6B, ZNF621, AGO1, PRPF38A, WASF2, RCC2, SPSB1, MGAT4A, TTLL4, TOP2B, FAM178B, GPR153, FMNL2, KANK4, S100A9, EN1, LZIC, KDM1A, S100A8, ACVR2B, GPBP1L1, MPZL1, RBBP4, SERTAD4, RCAN3, ZBTB8B, TARDBP, EFHD1, DDI2, ITGA6, SLC35F3, PABPC4, TGFB2, NR1D2
Column: DataSheet_1.pdf-5-Unnamed_0
Caption: sequencer and 42,714 cells were retained for downstream analysis after quality control filtering ( **Supplementary Table 1**)  Click here for additional data file

Genes (41): ID4, SPON2, NREP, PRP4K, BMPR1B, PLCH1, CTNNB1, C6orf62, PIK3CA, REST, RUFY3, MFAP3L, CHDH, TFDP2, MAEA, CCDC66, IL17RD, PRLR, PDGFC, TM4SF18, KDM3B, ARHGEF3, RYK, CCNG2, LRIG1, KIT, RASA1, CNOT6, DCP2, SAP30, GSK3B, APBB2, PDE12, GK5, PDZD2, CDYL, H1-10, NME6, TBL1XR1, DLG1, PITX1
Column: DataSheet_1.pdf-6-AC099541_2
Caption: sequencer and 42,714 cells were retained for downstream analysis after quality control filtering ( **Supplementary Table 1**)  Click here for additional data file

Genes (41): TAB2, ATF6B, LAMB1, PHF10, RBM33, PTPRK, GATAD1, SASH1, MEST, AFDN, FZD1, PM20D2, ZNF138, ZNF736, EPB41L2, FNDC1, DENND11, ADGRG6, CLPSL1, DYNC2I1, ZNF727, SACK1B, BCAP29, MYB, PHIP, AHR, ZNF117, UBN2, CYTH3, PILRB, AQP1, AK9, CDCA7L, C6orf89, QKI, HINT3, CCN2, GTF2I, MTURN, STK38, ZNF3
Column: DataSheet_1.pdf-7-HIST1H2BH
Caption: sequencer and 42,714 cells were retained for downstream analysis after quality control filtering ( **Supplementary Table 1**)  Click here for additional data file

Genes (40): PRRC2B, GNAQ, NCALD, PPP3CC, DIP2B, BEND7, PARD3, DTX4, CCDC34, ENTR1, ARHGAP21, REXO4, ZMYND19, KRT6C, DCAF10, FAM181B, PLXDC2, TSC1, BRD10, TM9SF3, SAXO6, ELAVL2, NCS1, ST8SIA1, UHRF2, VPS13A, ATN1, KRT6A, NUP107, SMARCA2, UPF2, ZNF618, FRMD4A, ATF7IP, LGR4, BRD3, RC3H2, NAV2, PALM2AKAP2, ST3GAL4
Column: DataSheet_1.pdf-8-PIWIL2
Caption: sequencer and 42,714 cells were retained for downstream analysis after quality control filtering ( **Supplementary Table 1**)  Click here for additional data file

Genes (40): B3GALNT2, RFLNA, ZC3H12A, PXDN, FBRSL1, GTF2B, LMNA, RAD51B, YEATS4, TACSTD2, PPP1R12A, GADD45A, RHOC, IFI16, CPM, IL6R, FRS2, ZFC3H1, RAB21, LRRIQ1, TSLIG3B, STX12, FOXN3, PAWR, CIPC, CNOT2, TBC1D15, SLC5A8, CPSF6, PRELP, BMF, RBM26, S100A10, ATXN7L3B, KLHL21, S100A11, MTA1, IFFO2, MDM2, LAMC2
Column: DataSheet_1.pdf-9-SLC35E3
Caption: sequencer and 42,714 cells were retained for downstream analysis after quality control filtering ( **Supplementary Table 1**)  Click here for additional data file

Genes (40): SLC25A4, CSRNP1, ELL2, DPYSL2, PDLIM4, IFRD1, TNFAIP3, MDFI, CCDC88A, SGMS2, CLDN23, TUBB2A, RAP2B, TIPARP, RNF212, CXCL2, TUSC3, RTN4, NFE2L2, SQSTM1, NRP2, REL, CREB5, BASP1, IER3, ZSWIM6, COQ10B, IRF1, HAPLN1, SARAF, IL6ST, GNAI2, TACC1, FRMD4B, FGFR1, NFKB1, CDKN1A, IGFBP2, HSPA1A, ATP1B3
Column: DataSheet_1.pdf-10-ZFP36L2
Caption: sequencer and 42,714 cells were retained for downstream analysis after quality control filtering ( **Supplementary Table 1**)  Click here for additional data file

Genes (42): LDHA, ATP2B1, CAVIN3, EEF1D, CD9, NECTIN1, VIM, ANXA11, RPL8, RIC3, PLEC, ETS1, ZNF706, CCDC107, P4HA1, CYC1, GPAA1, TRIM29, ENY2, ARID5B, SDCBP, STOM, CEMIP2, KLF10, MTDH, CARD19, CLMP, EFR3A, KRT81, CCDC85B, TUBA1C, FTH1, BAG3, PFKFB3, MYBL1, VCL, GLIPR1, CCND2, SLC3A2, C1QTNF4, CEBPD, TRIB1
Column: DataSheet_1.pdf-11-SFRP1
Caption: sequencer and 42,714 cells were retained for downstream analysis after quality control filtering ( **Supplementary Table 1**)  Click here for additional data file

Genes (10): FERMT2, ANXA2, UBC, SERPINA3, SRSF5, IRS2, NFKBIA, FAM177A1, ARG2, CALM1
Column: DataSheet_1.pdf-12-WDR66
Caption: sequencer and 42,714 cells were retained for downstream analysis after quality control filtering ( **Supplementary Table 1**)  Click here for additional data file

Paper: PMC9714264
